Gene lists read by software from the paper's tables and supplementary files (Rummagene). Names were converted to human gene symbols, whatever the organism studied; row order is not kept.

Genes (5): PAK4, CCN1, HGF, PARP1, TGFA
Column: v1.xml-TABLE_2-Protein_symbol

Paper: PMC13745377
